Source: Rummagene, which extracts columns of genes from supplementary tables. Genes are given as human symbols even where the study used another organism, and not in the table's order.

Genes (539): A2M, AAK1, AASDHPPT, ABI3BP, ABRAXAS2, ACAT1, ACTG1, ACTN1, ACTN2, ACTN3, ACTN4, ACTR3, ADAMTS1, ADNP, ADPGK, AEBP1, AHCTF1, AHNAK, AHSA1, AHSG, AKAP12, AKAP13, ALG9, ANK1, ANKRD27, ANKRD35, ANKZF1, ANXA1, ANXA4, AOC3, AP1B1, AP1G1, AP2A1, AP3B1, APCS, API5, ARCN1, ARF4, ARHGAP17, ARHGAP21, ARHGEF10, ARHGEF2, ARL16, ARL8B, ASCC2, ASL, ASPN, ATAD3A, ATG7, ATP2B4, ATP5IF1, ATRX, B3GAT3, BAG3, BCAM, BCLAF1, BGN, BLOC1S2, BLVRA, BST1, C3, C4B, C4BPA, C9, CALD1, CAMK2B, CAND2, CAPN7, CARHSP1, CAVIN1, CAVIN2, CAVIN3, CCDC88A, CCN2, CCT6A, CDC42, CEP170, CFH, CHAMP1, CILP, CLASP2, CLCC1, CLEC3B, CLTC, CLTCL1, CNOT12, COL12A1, COL14A1, COL15A1, COL18A1, COL1A1, COL1A2, COL3A1, COL4A1, COL4A2, COL6A1, COL6A2, COL6A3, COMP, COMT, COPA, COPB1, CORO6, CPSF6, CRIP1, CRIP2, CRLF3, CRYBG3, CSNK1G3, CSNK2A2, CSRP1, CTNND1, CUX1, CYGB, DAG1, DCN, DDX1, DDX39B, DES, DHX36, DHX38, DHX9, DIAPH1, DIDO1, DLGAP4, DMD, DNAJA3, DNAJB4, DNPH1, DST, DYNC1H1, DYNC1LI2, E2F6, EEA1, EHD4, EHMT1, EIF2A, EIF3A, EIF3E, EIF3I, EIF3M, EIF4E3, ELAVL1, EMILIN1, EPB41L2, EPB41L3, EPB41L5, ERAP1, ERC1, ERGIC1, ERO1A, F13A1, FAM114A1, FARSA, FARSB, FASN, FAT4, FBLN1, FBN1, FERMT2, FGA, FGB, FGG, FKBP15, FLII, FLNA, FLNB, FLOT2, FN1, FOCAD, FRG1, FRYL, FTH1, G6PD, GBP1, GC, GCDH, GCN1, GGCX, GLIPR2, GLYR1, GNB1, GOLGB1, GSN, GTF3C5, H1-10, H4C1, H6PD, HCCS, HDHD2, HIGD2A, HK2, HLA-B, HMBS, HMOX1, HNRNPA2B1, HNRNPA3, HNRNPC, HNRNPH1, HNRNPM, HOMER1, HP, HP1BP3, HRG, HRNR, HSD17B4, HSPG2, HUWE1, IGFN1, IGL, ILF2, ILF3, IMMT, INTS1, IPO11, IQGAP1, ITGB1, KHDRBS1, KIF23, KNTC1, KRT18, KRT85, KTN1, LAMA2, LAMA4, LAMA5, LAMB1, LAMB2, LAMC1, LANCL2, LDB3, LEMD2, LGALS1, LGALS3, LIMA1, LIMCH1, LIPE, LMNA, LMNB2, LMO7, LMOD3, LPCAT3, LPP, LRP1, LTBP1, LUM, MACROH2A1, MAP1B, MARK3, MATN2, MCCC1, MCM6, MDN1, MECP2, MLIP, MPG, MRPL19, MRPL58, MRPS10, MRPS31, MRPS7, MSTO1, MT-CO3, MTHFD1L, MTOR, MTR, MTUS1, MVP, MXRA7, MYBPC3, MYBPH, MYCBP2, MYH1, MYH10, MYH11, MYH14, MYH2, MYH4, MYH7, MYH7B, MYH8, MYH9, MYO18A, MYO1B, MYO1C, MYO1E, MYO5A, MYOF, MYOM1, MYOM2, MYOT, MYOZ1, MYOZ2, MYOZ3, MYPN, NAA10, NAA15, NBAS, NCKAP1, NCOR2, NDC80, NEB, NES, NID1, NID2, NME1, NNMT, NOP2, NOS1, NPM3, NRAP, NSF, NUMA1, NUP205, NUP50, OBSCN, OFD1, OGN, ORM1, ORM2, OXA1L, P4HA1, PACS1, PAPSS1, PARP1, PARVA, PCDHGC3, PCNP, PDE1B, PDK2, PDLIM5, PDLIM7, PDXDC1, PEAK1, PFKM, PFKP, PGD, PGM3, PGM5, PHB2, PHYHD1, PICALM, PIK3R4, PIP5K1C, PLEC, PLG, PLIN1, PLPBP, PLXDC2, PNPLA2, PODN, POP1, POSTN, PPIB, PPIL3, PPP1R18, PPP4R1, PPP6R3, PRDX4, PREB, PRELP, PRKDC, PRKRA, PRMT5, PRPS1, PRPS2, PRPSAP2, PSMC4, PSMD10, PSMD14, PSMD2, PSMD3, PSME3, PTMA, PTMS, PYGB, PYGL, RAB10, RAB11B, RAI14, RANBP2, RANBP6, RAP1B, RAPH1, RARS1, RBBP9, RBM26, RBPJ, RCCD1, RCL1, RELCH, RER1, RPL10A, RPL14, RPL15, RPL18, RPL18A, RPL21, RPL23, RPL31, RPL34, RPL37A, RPL5, RPL8, RPN1, RPS11, RPS12, RPS13, RPS15A, RPS18, RPS2, RPS3A, RPS7, RPS9, RRBP1, RRP12, S100A13, SACM1L, SASH1, SCAF11, SERPINA1, SERPINC1, SERPIND1, SERPINF1, SERPING1, SERPINH1, SETD1A, SETD7, SF3B2, SFPQ, SH3BGRL, SH3D19, SH3GLB1, SH3PXD2B, SIN3A, SKP1, SLC25A6, SLC2A1, SLK, SMC3, SMCHD1, SND1, SNX1, SNX8, SOD3, SORBS1, SORBS2, SPTA1, SPTAN1, SPTB, SPTBN1, SRP68, SRPK2, SRSF3, SRSF7, SSPN, STAC3, STAG2, STAT3, STK24, STK38, STRN, STRN3, SUPV3L1, SVIL, SYNE1, SYNM, SYNPO, SYNPO2, SYNPO2L, SZRD1, TACC2, TAGLN, TBC1D17, TBCA, TCAP, TCIRG1, TCOF1, TES, TGFB1I1, TGFBI, TGM2, THBS1, THBS4, TIA1, TIPE3, TLN1, TLN2, TMED4, TMEM11, TMEM205, TMOD1, TMOD3, TMTC3, TNC, TNNI1, TNNT1, TNS1, TNXB, TOMM34, TOP2A, TP53BP1, TPD52L1, TPM1, TPM2, TPM4, TRIOBP, TRIP4, TTC5, TTLL12, TTN, TUFM, UBA2, UBE2O, UBP1, UBR4, UBR5, UBTF, UPF2, UPP1, USP9X, VAT1, VIM, VPS13A, VPS16, VPS35, VTN, VWA1, VWF, WDR1, WDR33, WDR43, WNK1, XIRP1, XIRP2, XRCC5, YME1L1, ZCCHC8, ZZEF1
Column: 41526_2024_406_MOESM3_ESM.xlsx-Sheet1-Unnamed_3

Genes (260): AASS, ABHD14B, ACAA2, ACAD9, ACADM, ACADS, ACADVL, ACAT1, ACO2, ACOT1, ACSF2, ACSF3, ACSL1, ACTN4, ADHFE1, ADI1, AIMP2, AKAP1, AKR1C3, ALDH1A1, ALDH6A1, ALDH7A1, ANKRD2, APMAP, APOOL, ARF4, ARF6, ARHGAP17, ASPA, ASPH, ATAD1, ATP5F1B, ATP5PB, ATP5PD, BAG3, BCKDHA, BCKDHB, BDH1, BNIP3, BORCS5, CALD1, CCDC59, CDC37, CDNF, CDS2, CES1, CES2, CKB, CKMT2, CLTB, CNBP, COMMD7, COQ3, COQ5, COQ6, COQ8A, COQ9, COX20, COX5A, COXFA4, CPOX, CPT1B, CPT2, CRAT, CRLF3, CRYAB, CS, CSRP1, CYC1, DAP3, DCXR, DDX39B, DLD, DLG1, DNM1L, DSG1, ECH1, ECHDC3, ECI2, EEA1, EEFSEC, EIF4A2, ELOC, EPN1, ERP44, ESD, ETFA, ETFDH, ETHE1, FABP3, FABP5, FAH, FAM114A1, FAM120B, FBN1, FH, FLNB, FN3K, GCDH, GLRX, GNB1, GOLIM4, GOT2, GPX3, GTF3A, HADH, HADHA, HCCS, HDDC2, HIBADH, HINT1, HRC, HSD17B4, HSDL2, HSPA9, IDH2, IDH3G, IDI2, IMMT, IVD, KGD4, KMT2A, KTN1, L2HGDH, LDB3, LDHB, LDHD, LGALS1, LPP, LRPPRC, LYPLA1, MACROD1, MAT2A, MCU, MECR, MICU2, MLYCD, MRPS10, MRPS31, MRPS9, MSRB3, MT-ATP8, MT-CO3, MT-CYB, MT-ND4, MT-ND5, MTCH2, MTHFD1, MYBPC1, MYBPC3, MYH4, MYH9, MYL5, MYO1C, MYOZ2, NADK2, NBAS, NDUFA10, NDUFA12, NDUFA13, NDUFA5, NDUFA8, NDUFA9, NDUFAF6, NDUFB10, NDUFB11, NDUFB5, NDUFB9, NDUFS1, NDUFS2, NDUFS6, NDUFS8, NDUFV3, NEO1, NLRX1, NNT, NOL3, NT5C2, NUDT9, OCIAD1, OGDH, OMA1, OPA1, PADI2, PAFAH1B1, PARP4, PCBD1, PHPT1, PLCL1, PLIN2, PLIN5, PLS3, PMPCA, PNN, PNPO, POLDIP3, PPA2, PPP1CA, PPP1R27, PPP2CB, PPP2R5A, PPP6R3, PRDX3, PRDX6, PSMA2, PSMA3, PSMD13, PSME2, RAB21, RAB3GAP2, RAD23B, RARS1, ROCK2, RPGRIP1L, RPL23, RPL34, RTN4IP1, SCP2, SDHA, SDHB, SDHD, SEPHS1, SH3GLB1, SHMT2, SLC25A11, SLC25A4, SMARCC2, SOD2, SRSF4, SUPV3L1, TCIRG1, TIMM44, TMEM11, TMEM143, TMLHE, TMT1A, TNFAIP3, TPD52L1, TPM1, TRMT10C, TRMT13, TST, TUFM, UBA6, UBE2B, UBE2H, UCHL1, UQCRC1, UQCRC2, UQCRFS1, USO1, USP24, VDAC3, VPS29, VPS36, VPS4A, VWA8, VWF, ZC3H4, ZYG11B
Column: 41526_2024_406_MOESM3_ESM.xlsx-Sheet1-Unnamed_28; 41526_2024_406_MOESM4_ESM.xlsx-Sheet1-Unnamed_29

Genes (148): A2M, ACYP2, ADA, ADCY10, AHSG, ALAD, ALB, ALDH3A2, ANK1, APOA1, APOA2, APOA4, APOB, ARIH1, ATP1B1, ATP2A1, BLVRB, C3, C4B, C4BPA, C4orf50, C5, C8A, CA1, CA2, CARHSP1, CAT, CCT4, CFB, CFD, CFH, CFI, CLIC1, CLN3, CLPTM1, CNPY4, COBL, COL1A1, COL1A2, CP, CRIP2, CTNND1, DDI2, DDX23, DHX29, DMAC2L, DNAJB4, DPY19L1, DTD1, ENO2, EPB41L3, EPB41L5, EPB42, EPDR1, FGA, FGB, FGG, FLG2, FMOD, FN1, FXYD1, GC, GMPR, GOLGA4, GSK3B, GSN, HBB, HBD, HBE1, HBG1, HLCS, HNRNPR, HP, HPX, HRG, IGF2BP2, IGFN1, IGL, IPO13, ITIH1, ITIH2, KIFBP, KLHL41, KRT14, KRT16, KRT5, LCMT1, LUM, MAP2K5, MYBPC2, MYBPH, MYH1, MYH2, NPR3, ORM1, ORM2, PARP1, PBRM1, PFN2, PHKG1, PHYH, PNP, PRELP, PSMB2, PUS1, QKI, RANBP6, RER1, RPS11, RUVBL2, S100A13, S100A4, S100A6, S100A8, S100A9, SEC31A, SEC63, SERPINA1, SERPINA3, SERPINC1, SERPIND1, SERPINF1, SERPINF2, SERPING1, SETD1A, SLC2A1, SLC4A1, SNCA, SNX1, SPIN1, SPTA1, SPTB, SRP19, STAT2, SYNM, TARS1, TATDN1, TBL3, TF, TGFBI, TMEM259, TNNC2, TNNI2, TNXB, TOE1, TSC2, VARS1, VPS4B
Column: 41526_2024_406_MOESM4_ESM.xlsx-Sheet1-Unnamed_3

Genes (46): AHSG, ANK1, C3, C4B, C4BPA, CARHSP1, CFH, COL1A1, COL1A2, CTNND1, DNAJB4, EPB41L3, FGA, FGB, FGG, FLNC, FN1, GC, HP, HRG, IGFN1, IGL, LUM, MYBPH, MYH2, ORM1, ORM2, PARP1, PRELP, RANBP6, RER1, RPS11, S100A13, SERPINA1, SERPINC1, SERPIND1, SERPINF1, SERPING1, SETD1A, SH3BGRL, SLC2A1, SPTA1, SPTB, SYNM, TGFBI, TNXB
Column: 41526_2024_406_MOESM5_ESM.xlsx-New_for_Table_S3-Unnamed_36

Genes (99): ACAA2, ACADM, ACADS, ACADVL, ACO2, ACSF2, ACSL1, ALDH1A1, ALDH6A1, ALDH7A1, ANKRD2, APOOL, ATP5F1A, ATP5PB, ATP5PD, BCKDHA, CES2, CKB, CKMT2, COQ3, COQ5, COQ8A, COQ9, COX5A, COXFA4, CPT2, CRAT, CYB5R1, CYC1, DLD, DSG1, ECH1, ECHDC3, ECI2, ELOC, ESD, ETFA, ETFDH, FABP3, FABP5, FAH, FH, GOT2, HADHA, HIBADH, HINT1, HRC, HSPA9, IDH2, IDH3G, IDI2, KGD4, LDHB, LRPPRC, MACROD1, MAT2A, MECR, MT-ATP8, MT-CYB, MT-ND5, MTHFD1, NADK2, NDUFA12, NDUFB11, NDUFB5, NDUFB9, NDUFS1, NDUFS2, NDUFS8, NDUFV3, NNT, NOL3, OCIAD1, OGDH, PADI2, PAFAH1B1, PHPT1, PLIN2, PLIN5, PNN, PPA2, PPP1CA, PPP2CB, PRDX3, PRDX6, PSME2, RIDA, ROCK2, SDHA, SDHB, SOD2, SUCLA2, TIMM44, TMT1A, TST, UCHL1, UQCRC1, UQCRC2, UQCRFS1
Column: 41526_2024_406_MOESM6_ESM.xlsx-New_for_Table_S4-Unnamed_36

Genes (114): ACADVL, ACSS1, AIFM1, ALDH6A1, APOO, APOOL, ATAD3A, ATP5F1A, ATP5F1B, ATP5F1D, ATP5ME, ATP5MG, ATP5MK, ATP5PB, ATP5PD, ATP5PF, ATP5PO, BCKDHA, BCS1L, CCDC51, CHCHD3, CKMT2, COA1, COA3, COQ10A, COQ3, COQ5, COQ7, COQ8A, COQ9, COX4I1, COX5A, COX5B, COX7A1, COX8A, COXFA4, CPT2, CRAT, CYC1, DHODH, ETFDH, FAM162A, FECH, GHITM, GOT2, GPD2, GPX4, HADHA, HADHB, HIGD2A, L2HGDH, MIMS1, MT-ATP8, MT-CO3, MT-CYB, MT-ND1, MT-ND5, NAXD, NDUFA10, NDUFA11, NDUFA12, NDUFA13, NDUFA5, NDUFA7, NDUFAB1, NDUFAF4, NDUFB11, NDUFB3, NDUFB4, NDUFB5, NDUFB6, NDUFB7, NDUFB9, NDUFS1, NDUFS2, NDUFS3, NDUFS4, NDUFS5, NDUFS7, NDUFS8, NDUFV1, NDUFV2, NNT, OXA1L, PDP1, PHB1, PHB2, PISD, PTGES2, SCO1, SDHA, SDHB, SFXN1, SLC25A12, SLC25A3, SLC25A6, STOML2, TIMM13, TIMM21, TIMM44, TIMM50, TIMM8A, TIMMDC1, TMEM11, TMEM14C, TMEM70, UQCC2, UQCR10, UQCRB, UQCRC1, UQCRC2, UQCRFS1, UQCRH, YME1L1
Column: 41526_2024_406_MOESM7_ESM.xlsx-AK_MIM-Unnamed_22

Genes (106): ABCB10, ACAD9, ACADVL, ACSS1, AFG3L2, ALDH6A1, APOOL, ATP5F1A, ATP5F1B, ATP5F1C, ATP5ME, ATP5MK, ATP5PB, ATP5PD, ATP5PF, BCKDHA, BCKDHB, BCS1L, BDH1, CHCHD3, CKMT2, COQ3, COQ5, COQ6, COQ8A, COQ9, COX20, COX4I1, COX5A, COX5B, COX6A2, COX7A2, COX7C, COX8A, COXFA4, CPOX, CPT2, CRAT, CYC1, DMAC2L, ETFDH, FECH, GOT2, GPX4, HADHA, HADHB, IMMT, L2HGDH, LDHD, MCU, MICU1, MICU2, MT-ATP8, MT-CO1, MT-CO3, MT-CYB, MT-ND4, MT-ND5, NDUFA10, NDUFA12, NDUFA13, NDUFA5, NDUFA6, NDUFA7, NDUFA8, NDUFA9, NDUFAB1, NDUFAF6, NDUFB10, NDUFB11, NDUFB5, NDUFB6, NDUFB7, NDUFB9, NDUFS1, NDUFS2, NDUFS3, NDUFS4, NDUFS5, NDUFS6, NDUFS8, NDUFV3, NNT, OMA1, OPA1, PDP1, PHB2, PTGES2, SCP2, SDHA, SDHB, SDHD, SLC25A11, SLC25A4, SLC25A42, SLC30A9, TIMM13, TIMM44, TMEM11, TMEM143, TTC19, UQCR10, UQCRB, UQCRC1, UQCRC2, UQCRFS1
Column: 41526_2024_406_MOESM8_ESM.xlsx-02_MIM-Unnamed_23

Genes (113): ABHD10, ACAA2, ACAD8, ACADM, ACADS, ACADSB, ACAT1, ACO2, ACSF2, AK3, ALDH1B1, ALDH2, ALDH4A1, ALDH7A1, ALDH9A1, APEX1, ATP5IF1, AUH, BCAT2, C1QBP, CBR4, CRYZ, CS, DAP3, DECR1, DGLUCY, DLD, DLST, DNAJA3, ECH1, ECHDC3, ECHS1, ECI2, ERAL1, ETFA, ETFB, FH, FXN, GCDH, GFM1, GLOD4, GLRX5, GPX1, GRHPR, GRPEL1, GSTK1, GSTZ1, HAGH, HIBADH, HIBCH, HINT2, HSD17B10, HSPA9, HSPD1, HSPE1, IARS2, IBA57, IDH2, IDH3A, IDH3B, IDH3G, IDI1, IVD, KGD4, LAP3, LIG3, LRPPRC, LYRM7, MACROD1, MCCC1, MDH2, ME2, MECR, MMUT, MRPL19, MRPL50, MRPL58, MRPS10, MRPS27, MRPS31, MRPS7, MRRF, MTHFD1L, NADK2, NFU1, NIPSNAP2, NIPSNAP3B, OGDH, PC, PCCA, PCCB, PDF, PDHA1, PDHB, PDHX, PDK2, PITRM1, PLPBP, PNPO, PPA2, PRDX3, PRDX5, QDPR, RIDA, SIRT5, SOD2, SUCLA2, SUPV3L1, TRAP1, TSFM, TST, TUFM, TXNRD2
Column: 41526_2024_406_MOESM9_ESM.xlsx-AK_matrix-Unnamed_22

Genes (71): ABHD10, ACAA2, ACADM, ACADS, ACAT1, ACO2, ACOT11, ACOT13, ACSF2, ACSF3, ADHFE1, AK3, ALDH1B1, CS, DAP3, DCXR, DLD, ECH1, ECHDC3, ECHS1, ECI2, ETFA, ETHE1, FH, GCDH, GPT2, GTPBP6, HADH, HAGH, HIBADH, HIBCH, HSDL2, HSPA9, HSPD1, IDH2, IDH3B, IDH3G, IVD, KARS1, KGD4, LRPPRC, MACROD1, MDH2, MLYCD, MRPS10, MRPS24, MTPAP, NADK2, NLRX1, NUDT9, OGDH, PDHB, PHYH, PMPCA, PNPO, PPA2, PRDX3, QDPR, RIDA, RPIA, RTN4IP1, SHMT2, SOD2, SUCLA2, SUCLG1, SUPV3L1, TRMT10C, TSFM, TST, TUFM, VWA8
Column: 41526_2024_406_MOESM10_ESM.xlsx-02_matrix-Unnamed_22

Genes (34): ABCD3, ACOT9, ALDH3A2, ARMCX1, ATAD3A, BAX, CASP3, COMT, CPT1A, DMAC2L, GTPBP10, GUK1, LIG3, MAP4K4, MCRIP2, MPST, MRPL11, MRPS22, MRPS26, MRRF, MTHFD1L, OAT, PEX11B, PISD, PLPBP, PRDX4, PUS1, SLC25A6, SLIRP, SND1, TIMM50, TTC19, UQCRQ, YME1L1
Column: 41526_2024_406_MOESM11_ESM.xlsx-Sheet1-Unnamed_3

Genes (103): ABCD1, ABCD3, ACAA1, ACAD11, ACBD5, ACOT8, ACOX1, ACOX2, ACOX3, ACSL1, ACSL3, ACSL4, AGPS, AGT, APOA4, APOE, ATAD1, ATP7A, CAT, CCS, CLIC2, CRAT, CROT, CYGB, DECR2, DHRS4, DNM1L, ECH1, ECI2, EHHADH, EPHX2, FABP1, FAR1, FIS1, GCLC, GNPAT, GPX1, GPX3, GPX4, GPX7, GPX8, GSR, GSTK1, GSTO1, GSTT1, GSTZ1, HACL1, HMGCL, HMOX1, HSD17B4, HSDL2, IDH1, IDI1, IDI2, JUNB, MAOA, MAPK14, MARF1, MAVS, MFF, MGST1, MGST2, MGST3, MLYCD, MPO, MUL1, NFIX, NFKB1, NQO1, NUDT12, NUDT19, NXN, PARK7, PEX10, PEX11B, PEX14, PEX16, PEX19, PEX5, PHYH, PMVK, PRDX1, PRDX2, PRDX3, PRDX4, PRDX5, PRDX6, PRXL2A, PTGR3, PTGS1, PXDN, S100A9, SCP2, SELENOW, SOD1, SOD2, SOD3, SRXN1, TMEM35A, TXN2, TXNDC17, TXNRD1, TXNRD2
Column: 41526_2024_406_MOESM12_ESM.xlsx-109_antiox_annotated-Unnamed_39

Paper: PMC11153545
